Paper: PMC5216930
Source: Rummagene, which extracts columns of genes from supplementary tables. Genes are given as human symbols even where the study used another organism, and not in the table's order.

Column: oncotarget-07-47134.nxml--Gene_symbol
Caption: and synthesized by Invitrogen. The sequences of the primer pairs are shown in Table **1**  Primer sequences for qRT-PCRGAPDHα-ENaCβ-ENaCγ-ENaCNCCNKCC2NHE3AQP2V2RACEAGT
Genes (8): SLC9A3, SLC12A1, SLC12A3, GAPDH, AVPR2, ACE, AQP2, AGT
